Paper: PMC11050641
Gene lists read by software from the paper's tables and supplementary files (Rummagene). Names were converted to human gene symbols, whatever the organism studied; row order is not kept.

Column: ijms-25-04397.nxml-Table_1-GENE
Genes (5): GCKR HSD17B13 PNPLA3 SIRT1 TM6SF2
